Paper: PMC4583498
Gene lists read by software from the paper's tables and supplementary files (Rummagene). Names were converted to human gene symbols, whatever the organism studied; row order is not kept.

Column: pone.0138738.s003.docx-0-Gene
Caption: regulator cyclic ADP ribose hydrolase.[20] The SNPs included in the study are presented in **S2 Table**  (DOCX)  Click here for additional data file
Genes (6): CD38, CYP19A1, ESR1, ESR2, OXT, OXTR
